Gene lists read by software from the paper's tables and supplementary files (Rummagene). Names were converted to human gene symbols, whatever the organism studied; row order is not kept.

Genes (11): ALDH4A1 ALDH7A1 ALPL BTD DHFR FOLR1 PHGDH PLPBP PNPO SLC19A3 SLC46A1
Column: 42494_2024_Article_169.nxml-Table_1-Gene

Paper: PMC11960229
